Paper: PMC5535984
Source: Rummagene, which extracts columns of genes from supplementary tables. Genes are given as human symbols even where the study used another organism, and not in the table's order.

Column: ijms-18-01494.nxml--Gene
Caption: (2−ΔΔCt). Human primers were designed using Primer3 v. 0.4.0 (http://bioinfo.ut.ee/primer3-0.4.0/) and are listen in **Table 1**  Table of primersSOX9COL2A1ACANRUNX2MMP13CASP3IL6ACTB
Genes (8): ACAN, ACTB, CASP3, COL2A1, IL6, MMP13, RUNX2, SOX9
